Paper: PMC8876699
Source: Rummagene, which extracts columns of genes from supplementary tables. Genes are given as human symbols even where the study used another organism, and not in the table's order.

Column: plants-11-00513.nxml--No
Caption: content through the storage period which includes alkane, ester, fatty acid and alcohol etc. (**Table 1**)  Major composition of essential oil in C. annuum fruit under various treatments0 d ControlC1C2C3C4C5C6C7C8C9C10C11C12C13Total percentage
Genes (9): C12orf57 C2 C3 C4A C5 C6 C7 C9 SUPT20H
